Gene lists read by software from the paper's tables and supplementary files (Rummagene). Names were converted to human gene symbols, whatever the organism studied; row order is not kept.

Genes (335): CDK1, EFNA1, THRA, GNAO1, SYPL1, H2AC17, PDE11A, WIPF2, KAT2A, COL1A1, ZBTB16, FOXN4, NETO1, CFLAR, PGAP1, SNAPC3, ATG14, FYN, DNASE1L2, RPS6KB1, OPN1MW2, HSD17B4, CISH, TBX1, MRPS34, AGT, NTRK2, OR12D2, ANXA8, FUZ, PKM, SKAP2, COX5B, OR14J1, CHD4, SYNE1, TSPY8, STAT1, GRIK3, FGF1, TPBG, STAT6, PAX2, NDUFA9, OR6K6, RUNX2, CCKAR, POLI, ATP2B4, NSF, GJB1, FRAS1, RNF40, NLRP1, WNK1, UBB, WNT16, TGFB1, SLC38A9, ACAD10, LTA4H, HMGB1, SEC23B, OR6X1, ZC3H12A, UPK1A, GBF1, COPG2, ANKFY1, GFI1, CTRB2, NTRK1, TLR4, SPTBN1, APBB1, NLGN3, UBC, MAPK8IP3, SLC25A42, RPUSD2, KCNC4, GATA6, AKAP5, ENO2, TONSL, EPC2, TRAF7, OR10A2, WWTR1, PCCB, STX7, SLC1A3, MAX, MRPL46, CACNB1, CDKN1C, ALK, ATP6V0A1, CRIP1, SLC3A2, EGFR, RPS27A, DCX, KCND2, PTGS2, DISP3, PLA2G4B, TOPORS, WNT3, USO1, IL17RA, TAF1, PMAIP1, RPS3A, NPR1, WASF1, SPATA6, MAPK14, CHRNB4, ZFHX3, SKI, GGT7, UQCRFS1, PFN1, ANXA6, PBRM1, ZW10, BRSK1, TPM1, TSPO, MYC, PGAP3, DCTN3, SCARB1, BAX, CDC20, IL34, IL10RB, MARK4, YWHAB, SLC25A27, IPO7, SPANXA2, KCNH4, RAPGEF1, FIZ1, DDX50, OLFM4, TUBB, ADM, PRMT1, ITCH, RPS13, AP4B1, KCNK4, TREML1, WFDC2, PRKAR2A, VPS52, PCDH11Y, CLN5, IFNW1, SLCO1B1, HAS3, JARID2, TGFBR3, GUCY2F, PPIH, AGBL4, IL18, MOB2, FGFR4, NHERF1, IGF1, FGF23, ARF6, CCL5, SOX8, PRKACG, GLDN, EBF3, DNM1L, BOK, CAV2, ADAMTS7, IL33, STOX1, UGT2B10, MAN2A1, PAK1, MAPK9, CXCR3, UCHL1, UBE2D3, TNXB, GNAI2, PCDHA3, ATP6V1E1, FGF7, PAK2, UCK2, IFNA1, PPM1F, PPIP5K2, HLA-DQA1, PTAFR, OR2L3, AKR1B10, PRMT8, CAV3, PACSIN2, APBB2, ERCC6L, AGXT, CCNE2, GSK3A, CARD9, CXCR4, IFNGR2, KCNAB2, DNAJC3, WNT4, PIK3C3, BCL10, SPRY1, INSL5, CSF2, CSRP3, TNIK, HLA-DMB, FCER1G, ZDHHC23, POLR3E, SART1, NR0B1, KCNJ5, SDIM1, PPIL4, IRX5, XRCC5, IMPDH2, SLA, MBD2, RPP14, ULBP1, FYB1, SAFB, KIF17, SMAD3, C15orf62, RRAGA, ENPP1, SERPINA10, TWF2, CTDP1, NDUFB1, FLT3LG, KPNA7, ZMYND8, GPAA1, MADCAM1, RIMKLB, GNRH1, UBE2L6, ADGRV1, UBE2D1, EPM2A, KIF14, KALRN, SPHK1, AP5S1, LGMN, PCLO, HELT, ARL1, GAPDH, RHOB, EAF2, MFN2, FKBP2, DEPDC1B, RUVBL2, PRKCI, TAS2R50, LRRCC1, SERINC1, PSMC5, DYNAP, ELAVL3, CNR1, BAG5, AGO3, STK36, CUX2, ADIPOR1, PF4, RPS6KA1, E2F8, ITIH4, WNT8A, CRADD, HOMER1, AQP6, ROMO1, MOS, EP300, TBP, SIRT2, RAB41, TBX2, BCAS3, ERLEC1, RPL37, DUOXA1, OR10AC1, DOC2B, EGF, PLK5, NFATC1, TBR1, DLG1, TSPAN32, DNM2, DYNLT1, STOM, SYK, MED16, CLIP3, CSNK1A1, UCKL1, XDH, PRAMEF17, SLC24A1, IL6, CREB3L2
Column: pone.0200003.s006.txt--Unnamed_483

Genes (328): GABRP, HERC2, CRH, S100A4, XRN2, DPM1, GNAT1, SMAD6, RTN4, POLE, SPRR3, CRYZ, SIAH1, CSTF3, SLC9A1, TAP2, LHCGR, ADGRG2, ESRRA, PTK2B, EYA1, OTC, KL, DBNL, RPL9, CD3G, PPP1CA, SNAI1, THUMPD1, BABAM2, FXYD1, SYT11, CD3E, MINK1, DUS2, NR2E1, CSN2, BRAF, PTPRU, CX3CL1, PDK4, PRKAA1, ARPP19, ARHGEF10, EGF, GAB1, APC, C5AR1, TP53, SLC60A2, KDR, COX14, CHRNA6, FGA, LGALS1, CLC, ABCA12, DSPP, S100A13, NICN1, TNFRSF10D, NOD1, CEP164, P2RY1, EDN3, SLC25A13, RAB32, AGBL4, SMCHD1, ATF1, SLC26A7, RILPL2, NPAP1, UVRAG, ALDH3B1, RICTOR, WDR75, DAGLB, ZC3H12A, KAT6B, SCARA5, CCL22, ANXA5, RAB13, WNT6, CCNB1, TMEM240, MEIS2, ZBTB4, OR5AU1, PCDH8, HMGB1, TRAK1, GOLGA7, SHROOM3, LDHC, POLR2C, MELK, TNKS, RASA4B, SOX3, ALOX12, COL5A2, CD80, AK3, GH1, POP7, MGST2, PBX1, CACNG6, NDUFAF5, ANP32E, ZP3, GGTA1, PRKN, MAPKAP1, SLC6A1, HLA-DQB1, MYF5, RNF149, IFT70A, TNFRSF10B, HSPA8, CSE1L, CIDEA, VDAC1, FEZF1, TPD52L1, ATRX, RAD18, STAT5B, CA5B, SPRED2, LYPLA1, TBX21, IL17REL, ACOT8, MC4R, RUNX2, CACNA1I, LGALS3, SDC2, PLAT, COQ3, PDGFRB, PECAM1, INPP5J, SPTBN4, DOLPP1, ZFP57, SLC2A10, CENPF, E2F4, OVOL2, MAX, CLSPN, C1QTNF1, CCK, LAMA1, RAB3A, MMP20, PIK3CA, CISH, RING1, TFE3, LRTM2, SSRP1, CHRM4, GABRG2, COA8, TRIM59, UBE2S, FOXE1, ALDH6A1, TNFSF18, SLC35B3, UBE2E1, C6orf89, CCL14, CEP76, OR2M2, PSMB9, EPHA1, ATP5ME, SNX11, GALR3, KCNA5, USP24, PARK7, FBXW8, PRPF8, HLA-DPA1, SPINK5, ESR1, TBC1D7, KCNJ8, ARFGAP3, MTERF1, ERBB4, MFF, SYT15, CHORDC1, DIABLO, ADSS2, NR2C2, REG1A, SOX17, TNFRSF9, PPP1R16B, GRIK2, CYTL1, FAAH, PMPCA, KCNQ5, CYBA, OR6M1, NUP62, CX3CR1, RAB28, ZDHHC17, PSMA2, HTR2A, CPT1A, TRAPPC8, PINK1, GADD45G, EIF2AK1, YARS1, HOXB4, NCKAP5L, CRHR2, FABP1, HTR2B, EED, DPYSL3, NDUFB6, RARS2, TRIM54, CENPL, SLPI, PRKCD, GATA2, OGT, CCL25, CHD5, SVOP, TUBGCP6, CNTN2, MT1F, RAB25, NCOA2, GATA5, RTN4R, ZFPM1, MATN2, PGM2, RGMB, TRIM28, HTT, CCNC, P2RY12, DEFB103B, CRYL1, USP17L2, SPICE1, INTS1, AMIGO3, PSMC3IP, DHCR7, KNDC1, DNM2, MAP2K2, GABRR1, NRGN, SH3BGRL3, AJUBA, ZIC1, ABCG1, DHX9, GATA4, SOX4, OR9A2, RALA, B3GALT1, ALDH1A1, ZNF384, WRN, MSH2, ATP6V1G3, SCMH1, MTMR6, P2RX5, NKX3-2, ELK3, DSG2, KRT71, MAST2, PTGDR, RPS13, MLF1, ADAM9, PA2G4, SH3KBP1, AKR1C3, AHI1, SLC34A3, JMJD6, IMMT, S100A8, WDR41, IRS2, ADAM15, ZNF382, HK2, OR51E1, ARHGEF1, XK, LRSAM1, CPLX4, NFIB, PHKB, PIAS4, BMP6, EPHB1, STRAP, HPS4, TAF1L, EXT2
Column: pone.0200003.s006.txt--Unnamed_484

Genes (329): EGFR, PCSK1, SEC24B, PKNOX1, EIF4A3, TGFB1, POM121C, SDCBP, MACF1, KRTAP25-1, APOC2, PIK3CB, ACSL1, ARK2C, FZR1, AGO4, FSHB, TFDP1, HIF1A, XPO1, PHF20, GTF2H4, TMEM107, RANBP1, MCU, PRF1, SLAIN2, TOB1, ANKRD30A, PTGS2, EHHADH, MAN2A1, MOGAT3, MMS19, TMEM130, PDE6B, SF3B2, TEP1, VILL, KCNK2, CTSD, LYN, EPHA2, IL21, HHEX, WNK2, CLTRN, OPN1MW2, CARMIL2, CLEC4M, ROCK2, OR10J1, PSMC3, SLC2A10, GABRA4, HLA-G, FBN2, CDC42, OR2J3, CYP4F2, ARF1, NOS3, ARV1, ACSM6, TLR7, RPL18, ABCC2, EIF3L, MAD2L2, LMX1A, HK2, GLRA1, SCN10A, HERPUD1, HSPB2, PRKCQ, MAP3K10, FNTB, MAPRE1, NCOA1, IGF1R, ARID3A, NLRC4, DGUOK, USP17L2, ARFGEF1, EIF4G1, PTCH1, CARD9, PTGS1, RNASEL, IL31RA, MAK, RALA, ACTB, WDR35, OR2T33, ATP5PD, XAB2, ZBTB4, ATP1B4, ABI1, BMPER, BMX, TNFSF18, CCT3, H4C3, OXT, SCARF1, CNIH2, EP300, AVP, PASD1, PYDC1, CAMK2N1, LARGE1, PTPRC, CD2AP, KAT5, SCX, NME8, IGHMBP2, RORB, ALDH3A2, GLMP, PPP2R1B, DSG1, SORBS2, SST, IL18, TRIM27, GFM1, DGKB, NSMCE2, DHX30, SCYL2, HDAC6, OR10G4, POU1F1, CPNE1, SERAC1, FLRT3, SLCO4A1, FABP9, RNPS1, RAB5A, CA13, LILRB1, RPH3A, PRSS12, PRLR, ZMYM2, HAUS3, RAB5B, ZRANB1, H1-1, SLC8A1, TOR1A, OR2A14, SNTA1, GRIA2, CD63, ENSA, TLR3, TRAF6, GNE, SPARC, NEFH, IFNA1, GOLPH3, EIF2AK4, PIH1D1, RPF1, PSMD14, CALCOCO2, RAB3A, TPO, RPS6, LIPT2, RPL35, PIR, COX5A, UIMC1, TMOD4, SIN3A, HDAC4, FBXO6, RASGRP1, FGF4, MPHOSPH8, FOLR1, DKC1, WNT4, NGF, NDUFB10, RBM14, PAQR6, GUCY2D, GMFG, DAB2, AGRP, CSNK2A1, GAN, AVEN, NOXRED1, NME1, CEBPB, CHGA, RAP1A, STS, CLN5, ATRX, RPS3, SGK3, ADAM9, RHBDD1, MC3R, EIF2S1, EFNB2, PRAMEF9, LYG2, TLR6, TIAL1, SMARCC2, USH1G, CAV2, RPLP0, VTI1B, PALLD, MMP15, SERPINF2, PGCKA1, KIAA0586, PLA2G3, TSPAN1, OSTM1, C1D, CD36, DPM2, COX11, OR6T1, PPARG, NDUFA5, AK4, MXD1, SETDB2, PTPN5, BLOC1S3, GIP, CAP2, RBM15, POLR3A, MOCS2, TNFAIP6, BMP2, NUTF2, STK40, XRN2, ATP5MC3, PYCR2, SLC12A1, CHMP3, RNF207, EZR, EEF2K, PPM1E, HGF, DNLZ, PRKCD, ATXN1, STAR, UBE2K, MRPL15, RBL2, STK11, NUP37, FITM2, CCNT1, NCOA2, NDUFA3, SH3BP4, NDEL1, MESP1, CD38, BRCA2, PDGFRB, BAG5, BTC, SIRT2, PLK1, MAS1, ETS1, SLC18A3, DRD3, VTN, ENDOG, CD74, CCL8, BTRC, COX6A2, MUC16, ENY2, FRZB, MSX1, RXRA, ITGA4, TUFT1, AIF1, ACOT2, VPS53, CD164, MIDEAS, PPP1R8, SLC31A2, DCTN2, OR10Q1, MAPK1, CTSV, CCND2, FLRT2, SCN4B, PSENEN, CLU, SPPL3, PSMD13, BPI, TARBP2, ITGA3, PDCD6
Column: pone.0200003.s006.txt--Unnamed_485

Genes (326): ID2, SLC2A4, RNF145, ANAPC15, MEF2C, PTPRA, PPP3CB, TGFB1, C1R, AKAP8, PAK1, CD80, CD1E, KLC3, FGF7, CCNK, PCP4, TDRD9, B3GNT4, PRDM7, PAX8, PKD2, HOPX, COL19A1, AKAP4, ASTL, SLC9A8, FFAR1, GRM3, INPP5J, PROZ, MTARC1, YWHAB, RAB40A, HDAC1, ANK1, EIF2B3, PFKM, MRPS18C, VIT, DPCD, ZBTB16, MNS1, CREBZF, PSMD4, ADNP, MSL3, UGT1A1, CNOT2, ZACN, TMEM17, CAMK2B, BOD1L2, ATP2A2, SSTR3, MTX1, EP300, CDH23, KATNA1, TSEN15, OR2M7, AMPD3, CYLD, FSCN3, NRF1, S100A6, LDLRAD4, FEZF1, SMAGP, CALM1, SF3A1, POMK, NUCLEOLIN, AGT, AGTR2, ATM, ID4, HMG20A, HMGN4, IL1RAPL1, ITIH1, VIP, TOP1, GPER1, CAV2, TSG101, IFT57, NFKB1, RARA, SOX10, ATP6V0E1, RFX3, MID1, GSK3A, ADAR, OTX2, AMOT, WNT3A, SCN4A, CAMK2A, LPAR1, PIK3CD, OR10G7, ZMYM3, DMBX1, PTGER3, KCNV1, GLS, SC5D, FFAR2, MTM1, NEIL1, IMPACT, PHRF1, NANOS1, RXRB, HSPB1, IL18BP, KCNJ15, DLG4, ATP1A4, EFNB2, SLC39A1, CDCA5, NRL, RIN1, HLA-G, KATNB1, MAPK3, PLOD3, MIS18BP1, PGK2, ESR2, OR12D1, MXI1, TRPV5, KDELR1, SYTL4, SLC9A9, NDFIP1, BLOC1S4, ATP6V1F, CDK16, CD86, REEP2, ANXA1, CUL7, UFD1, FTO, USP7, MYO5A, SCARF1, PRIMA1, SFXN4, DEFA1, CD28, PLA2G1B, MAP3K15, NR4A3, CYFIP1, EMD, PTPN11, NUP98, EHD2, BUD31, ADAM11, SP3, AKAP6, YAP1, STARD8, USP33, CCL20, KCND2, HOXD10, AKAP9, MMACHC, PRKACB, SIPA1, NCOA1, AURKAIP1, CAPRIN1, CASK, YBX1, EXOC8, SLC26A2, MAPK7, SNCG, TNFRSF6B, TTN, DDRGK1, EIF4G2, NDRG3, AURKA, PKD2L1, DAB2IP, IRF4, ALDOB, PAICS, GLRX3, IGLL5, SULT1B1, GSTM1, MOV10L1, LMNA, NDUFB1, PRKDC, EFNB3, CD8B, ATRX, RPL3, COPS5, MIF, ZNF274, NPHS2, OR11H12, RNF138, SYCP2, GLI3, RPS6, LEP, AMPD1, SDC4, SPTBN2, ERBB4, DGKQ, PPM1E, CA7, CUBN, ITGB1BP1, ANAPC7, ST6GALNAC3, NUP133, ALDH8A1, CHAD, CDC26, SYT6, CEBPA, TNNI3K, UBE3B, F2RL1, NOX5, MMP23B, MYD88, LHFPL5, UPF3A, WDR82, SERPINH1, SERPINB2, PPP3CC, QSOX2, ZEB2, CCL4, GRIN1, SPICE1, VIL1, CSNK1A1, CCP110, NDUFC1, NAMPT, AR, NCBP2, SUMO1, PTPRM, DEFA3, HMGB1, MAP2K2, GCM2, GRIK2, ANO1, SIRPG, ERBIN, DEPDC1B, DDX60L, NACA, IGF2BP2, FUZ, ATP11C, PSMA6, HERC2, CARD9, STRADB, STK35, PSEN1, ARRB1, UBE2N, NKX2-2, BMS1, GAL, APOBEC1, LRRC8C, PROC, MUS81, SUMF1, ADGRB3, ARHGEF2, PROCR, PDGFC, NLRX1, WNK1, HLA-DRB4, TNFRSF10D, NAA16, PRKACA, BUB1, DRGX, CNTLN, INSR, TOP2A, CDC25C, DVL2, PLA2G15, PTPRK, HSPA8, TMEM67, ZGLP1, GABRG1, COX4I1, DMTN, DSP, GRIA2, RGN, LIN7C, HDAC6, RAB31, RACK1, PTGS2
Column: pone.0200003.s006.txt--Unnamed_486

Genes (330): UBC, SMAD6, PSME4, PDHA1, OR6V1, BTK, ZNF479, PIP4P2, CSNK2A2, SIAH3, HLA-DRB5, OR8B3, AKT2, MST1R, ENPP1, TBXA2R, GFRA1, ATP6V0A2, RBM4, CATSPER3, TBCD, NPHS1, ATP1A1, H2BC1, ITGA5, PRKCQ, VAC14, PAX2, MEGF8, GLI3, INPP1, CAV1, MAGI2, HBB, IQSEC1, SLC19A1, BATF3, TENM1, OR51V1, MAP3K5, PHKB, APOB, CDC20, GRM8, HSF2, CTSO, CTNNB1, CLIC5, JAK3, COPS3, SLC18A2, ATP5F1A, DDX11, KBTBD3, PIN1, PCM1, CDON, IL18, PSMA3, PRPF31, TULP1, ATP6AP1, MAGEA2B, CHFR, BUB3, PCP4, PLXND1, WBP2NL, TRIM15, TIMM50, MADD, RPAIN, SDC1, C15orf62, CAMKK2, ARHGEF1, IL6, CCL5, ACTB, MTMR2, APC, AGBL5, OGT, L3MBTL1, PQBP1, PDLIM5, ME1, DBX1, SULT2B1, TOMM70, UBE2B, CSK, LIMA1, RGS3, SLC38A3, CAPRIN2, PIK3R1, INSR, IFT46, GPHN, AVPR1B, KCNAB3, XAF1, PIP5K1C, BMPR2, SMC6, IL1B, MAP1LC3A, QTRT1, NUMB, LGI1, RRAGA, A4GNT, ETNK1, LINGO1, FUZ, IMMT, CD3E, PANK1, SPDYE3, VAMP2, POFUT2, BMAL1, DICER1, PLA2G10, TTLL4, PTGS2, TONSL, HDDC3, GIPC1, UQCRH, SENP3, FABP6, MAFB, LMNB2, UBP1, NRCAM, GAL, CSH1, FABP9, MRPL38, PDGFRB, BMP4, SYT4, RNF151, CCL17, TGFB1, PCYT1A, RGS7, PCBD1, NECAB3, STX16, APOA5, PDE4D, OR2G6, PDGFRL, IFNA1, SEMG1, POT1, SOCS3, NECTIN3, ATP2B1, CTHRC1, VPS72, P2RX6, CAV3, WRNIP1, EPO, RFWD3, TP73, H2AC8, SPPL2C, GAA, MAP3K7CL, ATP1B3, ATP6V0D2, CD33, GSTM5, GSN, OR6X1, CRY1, RAB15, SELENOI, NUSAP1, DRAXIN, MMP3, IL4, MYBL2, RBMXL1, EMP2, PML, WNT8A, HNF4A, TGFB2, PEA15, CENPU, KRT86, SLC5A6, SOX2, SNX24, PID1, IDUA, SLC22A9, PTPN5, CD34, RHNO1, CENPA, HYAL1, SOX7, TOB2, S100A9, RPLP2, PAX5, NOTCH1, AP5S1, ARK2C, EBAG9, NDUFB9, TRIM13, CXCR2, MAP3K4, FOXP3, RELA, TLR9, LRFN2, RC3H2, LAMTOR1, CA8, PLA2R1, FGF7, SNRPB2, CC2D2A, HLA-DPA1, DIAPH2, ATP4A, TAB3, PTPN13, MAPRE2, EIF4A2, VCAM1, PSEN2, PTPRD, CAPN3, BRCA1, RPS3, HMGB1, SLC30A10, TGM3, VMP1, RPRD1B, AKAP13, ABCA4, GFRA3, NTRK2, TNK1, PPP1R15A, AKT1, WDR83, AGTPBP1, GK2, DUS2, VIP, OR8U9, PRKD2, DDX20, SF3B6, TENT4B, LOXL2, PLEKHM1, STK39, WLS, ASCL2, MGAT2, IMPACT, SRSF12, ZSWIM9, KLC4, CCR2, ZNF280A, CD247, STK38, SLIT1, FKBP6, TIMM17A, OCLN, RPH3AL, KDM4A, MCCC1, COX7B, RHBDL3, CYSLTR1, GPA33, RARB, IMPDH1, TRIM39, SPHK1, ENAH, DVL1, ABL1, CXCL8, UGT3A2, LRRK2, ANKFY1, ANOS1, CAMK2A, ABHD3, RHOQ, ERN1, TP53BP2, SCN3A, NDUFAF5, OR11A1, ID3, RGS14, ACSL3, PHB1, TRA2B, USP2, RAN, RPL23A, ENTPD7, RNF14, PIK3C2A, OR52A5, OR1D5, IL17A, MRPL33, OGDHL, SLC13A3, UCK2
Column: pone.0200003.s006.txt--Unnamed_487

Genes (327): PTGS2, COA3, DLL3, CHMP1B, RP2, IFT172, MDFI, PRKACB, BMPER, STT3B, SLC9A1, TRIM24, DZIP1, SFTPD, PTGIR, TIPE3, NDUFS5, CTHRC1, IGF2BP3, USF2, CEBPA, NPY1R, VEGFA, NOC2L, SCGB1A1, PRAMEF12, CAD, UQCRHL, GLUL, PTPRN2, WTIP, RAB11FIP4, SNRPD3, MGLL, CCNB1, RPL17, SCRT1, MRPL36, DARS2, MINK1, RAP2C, CD34, CTNND1, NLRP12, EIF2B4, CENPF, HPGDS, RELA, STAT5B, RAB11A, TLR3, CD244, BBC3, EDN1, ANG, SUDS3, HOXB7, PRDM1, VAMP2, RAB5A, GCHFR, SEMA6C, ARID1A, CSF2RA, KCNAB2, COL4A3, ZFPM1, GRM7, CRY2, ASNS, SOCS4, WNK2, VASP, CMTM3, MCM8, HTR2B, SSTR2, FGF19, HRH1, SCN1B, GAP43, ZBTB49, ODAD1, H1-3, EPHA4, FZD10, KLHL14, CAP2, PPP1R9B, DHRS2, MAPK8, ANO1, ADORA2A, C1QBP, PIK3R2, MSTN, CTSL, ABCB11, TRIAP1, SART3, LDLRAD4, PSMA3, CAV1, MAP3K14, PTPN6, AMOT, TNFSF11, XCL2, POLR2E, H3-3B, COASY, DDX4, DKKL1, CLIC4, KCNMA1, PIH1D1, GOLGA7, ARF1, DYRK2, PSMD8, DMPK, SMAD4, OR7G2, SLC36A3, AIF1, MMP3, PRPF6, BAIAP2L1, CAPN12, ANGPT1, MAPK1, INSR, PINK1, ADRA1B, DUSP12, CHRM1, KCNK4, ARL3, DEFB108B, TNFRSF14, SERPINA10, ZBTB16, BIRC3, CYTIP, TFRC, CLMN, RFXANK, NXNL2, NOS1AP, CHRNB4, ACMSD, TRIM25, FGD2, EXOSC5, OVOL2, CCN1, ZAP70, FZD6, TRAPPC2L, SRP14, NME5, IL2, GRIK2, PBLD, NIPAL1, TCEA1, RPA1, FURIN, JAKMIP1, POP7, TAOK3, GRHL3, SLC34A3, CDK5RAP3, DLD, H2BC17, SLC24A1, PSMB8, CHST11, KCNH3, CD300A, TCAF2, TBX5, AKR1A1, FMOD, ATL2, MRPS18B, CD28, SIX3, OR8S1, ADIPOQ, RRN3, KCNN4, ADAMTS4, EIF2B5, OR8A1, NOX1, SLC7A11, HIPK1, ATP6AP1, RARG, SATB1, GDAP1, VPS25, OSR1, YIPF1, ORAI3, EPHA1, GSTM2, SMO, TAX1BP1, CORO1C, SEMA3B, ASS1, KIF25, DDX60, KDR, ICAM5, SPAG9, DACT1, SLURP1, OR9Q1, KRTAP6-3, UPF3B, AGT, FYN, OR5A1, SPDYA, YOD1, ENAH, BET1, MED24, CD24, FAP, BLZF1, LAT, NELL1, POT1, SMPD4, PRKAA1, NTRK1, CAT, MRPS9, KIF20B, STARD8, GSN, SOX6, CEP41, TRPV4, BMAL1, AGTPBP1, PTBP3, UMODL1, ROR2, ODF2, CNGA3, PIK3CA, PDCD7, LRRC15, TNFRSF18, NDUFAF4, WNT1, SSPN, TFAP2A, APP, SNX16, CDC16, OR2A25, WDR5, ZNF451, HINFP, CENPW, SNCAIP, TMEM109, RYBP, MEIS1, RIC8A, SRGN, ARHGEF7, CCDC110, AGTR2, DUSP9, MIP, ZFHX3, DCTN3, GJB6, ZNF280A, FAIM2, PTPN11, CUX1, TOX3, DAPK3, TTK, IFNA16, TLR9, LPAR2, PPM1K, PPP3CA, SLC39A7, IKBKE, NRXN1, TRPC4AP, AFF4, WNT11, CD2AP, MIXL1, SLC17A9, ECPAS, MPV17L2, FADS6, DCLK2, CARM1, RNF8, GADD45GIP1, GGT5, FOXR1, ALOX15B, B3GAT1, TNPO2, GPD2, CD36, TRH, WBP2, LGR4, CACNB1, B3GAT2, PPP1R9A
Column: pone.0200003.s006.txt--Unnamed_488

Genes (325): MRPL55, ADAR, RFTN1, SDC2, APOE, FOXO4, KLF17, ARHGAP31, PSMD11, H1-1, NCAPG, FAM110C, SERPINA5, ACTG1, KCNT1, ABCG2, FGF2, PPIE, UBA52, S100A9, PF4, EZH2, CHN1, SLITRK6, OR2T35, SGMS2, CASP3, MAD2L2, NDUFB2, EDN3, CCDC90B, POU5F1, KCNQ1, LYN, DCLK2, MEF2A, NSMCE2, TNN, EEF2, IL10, P2RX4, CDK2, GRIN1, FGF16, NMB, IRF4, LDB1, EPHA1, PEX14, PPARD, GRN, BDNF, SMC5, WRNIP1, OGDH, CRACR2A, RPS6KA4, RNPEP, ARHGEF1, ERRFI1, PTPN12, SCAMP1, CROT, CHRM4, FLNA, CEBPA, TAF1L, SPTLC1, SEC22A, DCXR, EIF4E1B, CTNND2, AGTR2, GHRHR, PALM, MAS1, PKIA, KCNQ5, ABCA7, KIF18B, TIMP4, HELZ2, CORO1C, USP4, ARG1, FCHO1, TTLL4, OR6C1, GNAI1, RAPGEF1, GJB4, MUL1, SAP18, STAT1, TXNDC12, EIF3M, SLC9A2, MYL5, NDUFV1, THY1, LCK, PLAUR, GATA2, SIX2, CHSY1, SOCS6, SLC7A3, RPS12, VPS28, RMDN3, TRPC7, GNA15, ADRA2A, CD34, TEX10, JARID2, SKP1, PFKFB4, LRRTM1, APBB1, SLC8A3, OAZ2, DDN, PGLYRP1, RNGTT, TRPV2, HEYL, CNDP1, SYVN1, GRIP1, TNFAIP3, TBC1D15, RAC1, HTR3C, GRIN2C, CASQ2, IDH3G, ERBB3, AMD1, SPAST, SOCS3, RAB39B, FUBP3, BTC, ENTPD5, RHEB, PECAM1, ANAPC10, MUC5B, BMP1, PIN1, OGT, NPLOC4, AFF4, ATP2B2, HAUS3, TNFRSF8, ZHX3, DUSP4, CACNG6, PIGN, MIF4GD, PPARGC1B, CHERP, UTP25, PEX1, PTHLH, PSMC3, DLL1, GPR160, CISD2, NOS3, YY1, CD8A, FOXM1, RAB11A, PTTG1IP, NCK1, RGS1, UBR5, TAF5L, TRIM27, NR6A1, AMIGO1, CSPG4, DEDD2, NOX1, IL26, ARHGAP33, ANO4, PIM1, SMPD1, CATIP, OR2H2, OXTR, EIF2AK1, KRAS, SPI1, TIMM50, LBP, ITGAE, SPHK2, DMD, RTEL1, GABBR2, NMU, EIF2B3, LRRK2, NR3C1, OR1L6, KCNK7, IL17RC, BRAF, LPAR1, THRA, CATSPER3, PTPRR, RARA, CAMKK2, LAMTOR3, ZNF335, SPOCK2, PPIP5K2, RGS19, MAFK, HYAL2, GCSAM, HNRNPK, HAND2, ATP6V1C2, TNIP2, SNTG1, KIAA1549L, CD1D, PSMD10, VPS52, IFNL1, DISC1, RPL17, BLOC1S6, IL18, TM2D1, PKHD1, PTGIS, IQCB1, PPP1R9B, RAB14, PLCD1, DUSP5, VPS16, NTRK1, RUVBL1, MUSK, TSC2, PGLYRP3, POR, SLC4A9, OR4N2, LEP, TAF4B, STXBP3, LRRTM3, TPCN2, EFNB3, PRAMEF22, AP2M1, SMAD3, TNFRSF14, AURKB, GGH, GABRA2, ATP5PF, GOLGA2, MAVS, CDKL5, GCLM, OR8D4, SNAI2, HPGD, TGFB1, IL1B, LRP5, SLC25A47, CTSG, DNAJA3, PLXNB3, FBXO5, JUN, DRG1, VAC14, OR5D13, DUSP26, CFAP74, H6PD, PPP1R14B, SMO, SIRT1, SV2A, NOS1AP, CDH5, LBX1, IKBKE, CUL9, NSMCE4A, DNAH7, CDH22, PAXBP1, COX6A1, PSMA1, RTRAF, CXCL12, RGPD3, TP73, FCHO2, XRCC6, FLVCR1, BST2, HDAC2, TFRC, MECR, GPC2, APOL1, GNPTG, WDR83, TOMM20L
Column: pone.0200003.s006.txt--Unnamed_489

Genes (319): PARP16, HLA-DRB5, CD44, LYN, TGFBR2, UBL5, FEZF2, PRPH2, APCS, NDUFA12, IRF3, SHISA9, DCPS, AQP9, FOLR2, MYL2, HIPK3, TMEM39A, MKKS, HLA-DRB3, ABL2, CCL15, ECE1, MCEE, EIF2B2, RNMT, CALM1, OR1M1, EPHA1, ALDH1A1, PTPRK, CNGA4, PLPP3, SCRIB, ARHGAP31, MICALL2, AMHR2, MATK, SMAGP, ACTR2, MRPS33, RNF144B, ARHGEF10L, MKNK2, MAPK8IP3, RHAG, POTEJ, GGT5, CCPG1, ZNF746, UCN2, MTDH, NDUFB3, C1QBP, ZNF292, EP400, NET1, DRD2, MRPL20, FOXA1, DAZL, GANC, QSOX2, IDH1, ATP5MC3, SCLT1, NLGN3, PRLR, PDGFRB, MTRFR, SPTAN1, UNC5D, FLNB, SREBF2, PROCR, PIK3CG, CALCR, RPS6KB1, CLEC4E, POR, TUBG1, CSTA, FBXO7, DAB2IP, H2AZ2, EXOSC9, FBXO2, GATA3, OR10A2, PTGER3, LLGL1, ARRB2, MAN1B1, SOX9, HSD17B12, SLC39A14, SEMA7A, MYC, ADCY6, P2RY1, NT5C3A, COX6C, KNL1, SOX17, RBM3, FZR1, ATP6V1D, HYAL2, HSF1, TSPOAP1, YWHAG, OR2L8, TGFBR3, SRSF6, RHOJ, SMAD4, VPS33B, TPRN, LMAN1, DNM1L, TIMELESS, ZNF624, TSC2, TNIP3, CYP1A1, NR1D1, MIB2, SLX1A, CPNE9, TNNC2, MYSM1, CCT4, ANO1, ARF1, FEZF1, CARS2, HDAC4, WASL, ADAM17, MED24, NLRP12, XRCC2, RPGR, PRKCZ, OSTN, CCL26, APP, RAB8A, UST, OR4N2, PDE6B, MRPL39, ZYG11A, NR4A3, OPN5, SIX3, TMEM67, OR5C1, ARPC3, RAB27A, ATOH1, MBD1, DGCR8, GABRB1, MRAP2, AIF1, PPP1R3D, REEP2, ESR2, SPHK2, LRRC15, NDUFA3, CENPF, GABRP, APOA1, DHFR, PLSCR5, IL6ST, RAB35, MED17, WDR35, QKI, BCR, NCALD, TIMP3, RAMP2, ATP5PD, VPS26C, ASXL1, AP1M2, TBX15, SRPX2, DPP4, HSF2, RFC1, EHD3, PTTG1IP, POU5F1, ORC6, EIF3K, NDUFA2, C5, CLEC5A, GPI, RYR2, MIB1, PRMT1, MMP20, CTSS, STXBP4, DMTN, RAB7A, GABRG2, B4GALT1, VPS4B, CD38, TLR7, YARS1, MAP3K14, PIH1D1, OR5D14, GNA15, OR8H2, ETFA, HTR6, ERCC2, HLA-G, HSPB1, BABAM2, KRTAP3-3, MTRF1L, NME1, EDN2, ETV4, SLC3A1, MAP2K2, CYBA, SGO2, UBOX5, NPHS1, GREM1, TRPT1, HCN2, FBH1, SLC12A4, KL, ZPBP2, IMMP2L, PRKCQ, DTL, SLC4A8, NRP1, UBE2D3, PLA2G2A, FLT1, ATP6V0A4, RAD51, GIPR, CD24, BTC, CDK4, OR52B4, PSMD4, BICD1, RIMS2, KGD4, TRIM27, CILK1, HOXA5, RPS6KA1, PDGFRA, CDC14A, PLEKHG3, AKAP8, SCN1B, MEF2A, METAP1, NIPAL3, RBM4, PRDM12, FUT6, BCL3, APOE, CITED1, FZD2, MGA, IFNA16, CCL2, RGS2, PIK3R4, EDNRB, SLC30A2, KLHL13, SALL1, BCL6, DDR2, OTUD5, PLCG1, PDE6G, FOXA3, PPP1CC, RPS4X, SPRED2, COL18A1, BCL2, SLC9A8, BACH1, MDH1B, GRM1, TCF21, NAT10, POU1F1, PHACTR1, SYT4, IL15, RASD1, PITPNM3, FOXA2, COX7B
Column: pone.0200003.s006.txt--Unnamed_490

Genes (324): SAE1, TAL2, LIAS, SUMO1, FRS2, VKORC1L1, SLC36A1, ADCY1, RALB, OR2M5, ITGB5, DOK1, EXD2, ATM, ATG5, SDK2, PDE4A, NPFF, TFDP2, HMOX2, MCHR1, GPD2, PEAK3, TOPORS, RETREG3, KCNB1, CACNA2D4, WDR36, ACP6, CPXM2, ADIPOQ, ADAM8, ACSM2B, GATA5, KIR2DS1, HDAC5, IFT57, FBLN1, WASHC2C, PLAU, HDAC3, VPS52, PURB, SLC8A3, MERTK, ARFGAP1, OAZ3, SLC12A3, CPB2, PHB1, KCTD17, DYNLL1, TTK, CUL5, TNFSF4, ATP2A1, ARHGEF4, CCK, CCNB1IP1, ATP1B2, PROC, SNCB, SMS, DYNC1I2, HLA-DRA, HOXC6, INHBC, TIMP1, ITGA4, GRIK5, JAML, CRLF3, ISL2, TIAM1, CADPS, OR1D5, PTGIR, APOA1, RPL5, OPHN1, ECT2, NT5E, CYP26B1, UBA3, RCC1, HOXA10, COL8A2, RXRA, OR6S1, ARL2, PPM1A, OR1K1, DYRK1A, SMARCA5, PRPF39, NME6, IGBP1, DDHD1, INPPL1, RBP4, ERFE, ZNF177, CD36, UBR5, H3C7, NSG1, TBCB, PARD6A, ALYREF, TBC1D21, LY75, NSMF, CPN1, TNFSF13B, OR13C4, FOSL1, EIF2B5, CD27, PLK1, NIFK, DLGAP1, JAM3, GABRG1, FBXO5, ANG, NRG3, CDC25A, SLC1A7, PLCG2, RILPL2, TAF15, ODAD1, GHRHR, KIF5A, SLAMF1, LGALS3, IFNK, NPR1, OR4K2, HHEX, IRF5, GLRX2, ZNF358, ZSCAN21, TGFB2, POU1F1, CNGA3, LDAH, FANCM, CPQ, UIMC1, OR2T8, HLA-DMB, CDC20, GPD1L, UBIAD1, MRTFA, PRKACA, MAPT, SLC25A20, PIH1D1, MED13, VIM, ELOC, RICTOR, SYPL2, GNG11, PGLYRP1, CDC73, POLG2, SLC17A7, KDM8, FGF2, GRXCR1, RAB8A, GBP2, JAG2, NLRX1, ITGB1, MYO1C, TGFB1I1, HLA-C, SYT1, SNAI1, PINX1, GOT1, CACNA1H, AADAC, CNTNAP2, AGBL4, CIMAP3, MTCH1, WWTR1, CRYAA, MAPK3, PPAT, OR11H2, PLEKHA1, SLA2, CCL8, CCNF, CAV1, TIMP4, ZBTB16, SLC35B3, FOXB1, A2M, NDRG4, STAM, ATP6V0A1, PCYOX1L, UPK3A, SIRPG, GRM2, OPRD1, UBQLN1, UBP1, DFFB, LYZ, SPTBN4, YKT6, GCM1, COPE, SLC24A2, SFTPB, TLK2, MCM5, PSMD5, EDEM1, RPS6KA5, SLC12A5, MAPK10, CIB1, MSGN1, GSTO1, SLC39A9, CATSPER4, P2RX6, DENND4A, LSM4, APBA3, HES5, TERF2IP, RECQL5, VDAC1, CDC5L, CCNB1, ABAT, IGL, HNRNPA1, COBLL1, ACP2, CHRNA3, OLFM1, BBS5, MAP3K1, RAP1GDS1, WNT3, MILR1, NLE1, B4GALT7, KRT83, JUP, MEI1, NADK, MAP1B, CD1D, TRPC5, NF1, KLHL40, DDX3X, HERC6, SUPT5H, CHD1L, PSMA2, IL1A, PDE4D, NRCAM, MUL1, FOXA1, NUCKS1, ZFP36L1, NLK, NPC1L1, NR4A1, CHD4, TRIM62, ACADVL, RANGAP1, KIDINS220, GUCA1B, MYSM1, CCL5, NAA15, OLIG3, MICB, CCN2, CEND1, MAST2, ANKS1B, CNN1, GLDC, HECW2, MAPK8, PRDM13, PIEZO1, KCNK4, RFT1, RABGEF1, KLHL12, C2CD3, STING1, VAMP4, NRG4, ZNF821, BCL2L10, HSD17B2, STK4, TGFBR2, FGG, PLA2G1B, SNRPD3, ADRA1B, MACF1
Column: pone.0200003.s006.txt--Unnamed_491

Genes (319): SPANXA2, AQP1, VAMP8, NR1H2, CAND1, MSX2, SFRP1, SLC26A11, CEP290, KCNMB4, OR4B1, RGS3, TBCK, TAC1, PSEN1, KMT5A, CHRNA4, PLA2G6, VDAC3, APOBEC3A, PTEN, SRD5A3, PJA1, GSX1, ODF2L, TAB3, BCL6, CD4, RBM15, SMARCD3, PCID2, PITX1, DVL1, ABCA5, SLC29A1, CATSPERZ, CLVS2, BLOC1S6, HAND2, APPBP2, SLC1A3, NUCLEOLIN, FXYD3, GOT2, TNFRSF13B, ELMOD1, IGFBP2, TGFB3, ANXA7, SPACA7, TNN, HRC, ADRA2B, RTN4RL2, PALM, LOXL3, COL25A1, FAT2, PGAP3, EIF2AK2, OBSCN, DBN1, CPEB1, MYF5, TCAP, CBLB, APOA1, MICB, PDZD8, ATP5F1B, CDK13, MSH2, PIK3CG, DNAJC9, CAV1, NEFM, DTL, MMP14, GGTA1, WNT5A, SMAD4, NBN, HOOK3, SEMA5A, GOLPH3, ASPN, KCNH4, CEP85, PELI1, TRPC3, MRPL33, ANXA4, SERPINE2, PDE6B, RPS15A, GOLGA2, ATPAF2, PLA2G10, XRCC3, TMEM115, NR2E1, WWC3, FKBP1B, TXNRD1, PLK2, EZH2, ERVH48-1, ALG1L2, DDX21, SLC6A17, GAS6, GRID2, PMAIP1, LIAS, PKD1, MNAT1, WWOX, USP44, MAS1, ABCA2, MTF2, DCP2, AIPL1, GATA6, PAXIP1, CCL4, NDRG4, TWIST1, ST6GAL1, SIRT7, SMARCC2, RNF20, ADCYAP1, RAX, OMA1, GNA13, KMT2E, WWC1, SHPRH, SLC26A6, IFI44L, FIGNL2, ZNF8, UBE2M, KLF11, GCK, BRCC3, RNF40, SORL1, BCAS3, PSRC1, RABEP1, CDK11B, SETX, ANKRD1, MAN1C1, NLRP11, HSPA1B, APOA4, KIAA0319, RAP1GAP, DNAAF11, KDR, H4C16, SLC25A18, GET3, CXCL3, ANGPTL8, CTIF, ATP5MC1, POLR2L, FLT4, RAD51, TIMM50, HRG, LDLR, CACNG8, BLZF1, NSMCE3, RUNX2, ANKZF1, USP2, PYCARD, WNT16, SNCB, LFNG, HLA-E, ARHGAP4, DEFB108B, ING2, SH3BP4, GABPB1, EPOR, COPZ2, NXF2B, TEF, DYNLL1, NME2, OPRK1, AIMP1, PSME4, WNT10A, KAT2B, NTN4, CYLC1, PPARD, S100B, GP1BA, DNM2, RANGAP1, GDF9, CRPPA, CATSPERB, RABL2A, SEZ6, POC5, THOC5, TEFM, RARG, ERBB2, NUP54, KPNA7, GTSF1, LAMB2, RNASE3, MTRF1, CLN6, RACK1, MTDH, ITPKA, FOXC2, TAS2R31, GNAT3, POFUT1, ART1, TRAPPC6B, GSTA1, TSPAN32, ANKIB1, TOR1A, WDFY3, AKAP11, LATS2, GRB2, GPRC5B, NAP1L4, NCS1, FLCN, NCOA4, H4C6, NAA60, CTDSP1, GNAI2, HCN1, CNIH3, CHMP2B, SDC4, YY1, CAPRIN1, MAPK14, TTLL9, LEP, VAV2, ENTPD2, SEMA4D, TRPM2, SELENOS, LMO4, SIRT1, PKD2L1, MCM10, TCIRG1, FDXR, MAN2A1, OR6B2, RHOXF1, ERN2, HNRNPM, ABL1, TGM1, SLC6A3, OR4K5, ASIC3, F2RL1, INPP5D, PDGFA, OR4K13, TRAF7, KIF5C, UCHL5, DHX33, SEMA6B, S1PR4, PLXNB3, KIR3DS1, GPR183, KLHDC2, SLC35B2, CDKN2C, ESM1, PRIMPOL, LRRC7, YES1, CHPF, EIF2S2, GHRL, ACTR2, BLM, FGF9, UBC, SPHK1, DOCK11, DLD, PRAMEF1, HES1, CCNK, ITGA4, DEFB103B, SPCS2
Column: pone.0200003.s006.txt--Unnamed_492

Genes (324): UNC5D, CALML4, LDLR, FMR1, CYP26B1, MICU1, BMPR1B, RAB27A, SLC35D1, SLC26A5, CCR2, ANKRD1, SLC6A3, SMC4, HIF1AN, EYA3, NFE2L1, OR2A5, KCNJ11, ABL2, MTNR1A, SNUPN, CXCL11, ARHGAP27, SYT7, SEMA3B, SMN2, IL36B, ARHGAP4, ITPKB, PYCR2, OR2J1, PLCG1, TMED3, INSR, GCA, PRKD2, NPR1, BCHE, ITLN1, PDE6C, PPP1R11, PATZ1, SGSM2, S100A4, CHP2, BAIAP2, RPL22, DACT2, APOA5, SMC1A, PRKDC, TAF7, CEACAM6, MED12L, LIMS1, VPS4B, CDK4, SSH2, AHCYL1, TRIM16, DNAAF2, TCL1A, CCL21, PTPN22, TIA1, PDGFB, CDY1B, EIF2B4, OR56A3, OR4K17, SRC, PRELID3A, GRB10, F10, ATP6V1B1, KCNH8, LRP6, UBA2, RPL38, TMEM237, TIAL1, FANCD2, NCAPD2, ATP6V0A2, SLC28A3, GJA5, PTPN6, SPAG16, SGPL1, HP1BP3, PF4, CEP57, CWH43, OXCT1, MRPS24, MYLK, PSMB9, PRKCQ, FN1, OSR2, CHMP4A, MKLN1, PHLDB1, PLK3, CACTIN, PRKAA1, NLGN4Y, SEMA6D, OR10AG1, PTPRA, CEBPZ, KCNIP4, LAX1, FAM131B, NR2F2, PELI1, GBP1, MYC, RAB5C, NANOS2, FGF8, H3C10, CUL7, PRR4, SCNN1A, GLYCTK, SSPN, PIK3R2, ACTG1, GABRA5, SRPRB, CASP6, VPS41, RPS9, RASSF1, KPNA1, KCNAB2, PREX1, NDUFB7, ADI1, STAT5A, TRAPPC4, AQP6, PRKAG1, SIRT2, ETFA, SNCA, IL4, DUSP5, BLOC1S3, CLDN4, TNFRSF10A, TTC19, RBL1, AGRN, SERINC1, CASP3, SIPA1L3, USP13, IGF1R, PSMD12, SUPT5H, CCDC8, RNF6, ANKRD28, POLR2M, ATRX, STX1B, PPP1R1B, NPHP4, PARD6A, EOMES, PRKN, IL15, NKX2-6, CLIC1, AVPR1A, NRBF2, GNA15, EPC2, LGALS1, SLC7A11, CARD9, RXRB, PTF1A, TAL1, ACSBG1, ALDH6A1, SEMA3D, EEF2, CDKN1A, TBL1XR1, SUCLG1, RAD23B, RPGRIP1L, EIF4EBP2, RIPK3, SLC16A5, STMN4, CENPF, SRPRA, DNAH17, MAK, KCNJ4, ARID5B, TNF, NR2E1, ARL6IP5, MCM2, CDK6, SEC61G, C3AR1, ADRA1D, TIMM17A, VEGFA, WNT7A, KLHL15, CHMP1B, SETD2, ALDOC, GNG11, CUL5, OVOL1, CIB2, NDUFV2, SDCBP2, ZFYVE27, IL1RAP, PXYLP1, NDUFS4, PPARG, RPS6, CCNA2, CSF3, CCK, UBE2G2, DDX21, RACGAP1, SFRP1, ARFGAP1, ELL2, LAMP5, KLF2, TACSTD2, BRAF, KLK5, MYO1G, OR9Q1, NRDC, CMTR2, AGTR2, KLHL36, AGPS, MTUS1, RTP4, HOOK3, NEDD4, RAC3, NPHP3, CRIPTO, MCFD2, TDRD12, UBE2J1, NPM1, JCHAIN, PTGIS, TRIM37, SLC22A1, ORMDL2, NEK2, CDKN2AIP, SOCS4, RORC, STAT2, DUSP9, IFT172, RARA, ARRB1, TNFSF18, VARS1, EDN2, P2RX4, KRT19, VSX1, TXN, TRPV4, CLDN7, TSHZ3, LRSAM1, AKT2, PLK1, TRPM2, PRPF3, RIPK1, KDR, MAPK1, IFNE, KCTD5, MAP3K4, NTRK2, NDUFS2, PTBP1, E2F4, TECRL, NPPA, MYF5, MEGF8, PYCARD, H2AC25, SLC12A5, CD86, SH3GLB1, VPS4A, ANK1, ADAR, RUNX1, CAD, PML, RPL21, TAF7L, CACNG8, PTK7, HBB
Column: pone.0200003.s006.txt--Unnamed_493

Genes (322): CAPN10, MTHFR, RHOA, HMGN5, RORB, TIMM50, GDNF, DVL2, ARHGEF7, MYOCD, GGT7, HAUS3, EXOC8, H4C5, RAB27A, RNF8, SLC17A1, CDC20, GRM1, BNIP3, CABP1, LINGO3, SOCS5, ARHGAP22, ARID1A, CDK7, SORBS2, FOXK2, NDE1, FBXW8, CD3D, FOXO6, ONECUT2, KCNA10, AJUBA, TESK1, COG3, EPS15, PLXNB3, AKIRIN2, MCOLN3, IL31RA, FANCG, USP33, PIP4P2, NCDN, CRMP1, IRGM, CCKBR, VAMP5, PDCD10, CTNNB1, ARPC4, TENM2, ASXL1, SYS1, KLK11, CHL1, NEDD4, SCAMP2, KEL, PRLR, FOXO1, FGF13, GOLPH3, PPIL3, FZD1, PLSCR3, TLR9, CD55, FLT3, LAMTOR4, HLA-E, ANAPC7, NDUFB9, SLC4A10, MYO18A, LDB1, MBOAT2, CARMIL2, CLEC4E, ANO6, MAP1B, DCX, NLRC5, PLK5, PSMA8, RPL14, KHDC1, FADD, MAP1LC3B, DYNC1LI1, PIK3CD, FLOT1, MRPS17, CACNA1E, CHRND, MAGED1, ETFDH, CBX6, CALCOCO1, ATF7, S100A9, HCLS1, EIF4G2, FAM13B, ARHGEF28, OR4N5, CCR3, HMGB2, CRYBB2, JOSD1, JAK2, AK8, SOX2, XBP1, CD24, NDST1, FUT5, NOS1AP, MTNR1B, ASPA, NR4A3, SPATA31D1, SPAG5, TRPV4, SLC25A20, ATP2B2, PACSIN2, RNF144A, RAC1, TSC1, CEP126, STARD8, EIF2B2, LCE3E, MYH8, CTDNEP1, ABCG1, DAB1, ACVR1B, FLG2, EPHB1, PAF1, SLC9A8, LRRC4, CCL2, HR, BECN1, COPS7A, SERPINB8, PDCD5, KLHL29, BIRC7, PTGER3, NCOA1, PBLD, KCNJ6, CDC25B, ALYREF, HSD3B1, BAZ1B, PSMA3, CDH8, PAXIP1, SERPINH1, NKAIN2, NGF, HTT, VPS28, MARVELD3, SUPT5H, SHARPIN, CNOT1, SRRM1, MAP3K2, MAPK8IP2, MYH9, TBC1D3F, TBX15, NR2C1, BBS5, HEPACAM, PLA2G4E, KIFC1, TINAG, CAD, ASAP1, UNC13D, DAB2IP, RP1, TRDN, THBD, PANK4, MAP3K10, GOLGA3, IKZF1, ODF2, GOLGA2, PHGDH, SERPINA7, CDS1, CPLX2, LRRC8B, UBE2J1, MTG1, MSRB2, PRPSAP2, IRF8, MRPL36, CHRNB4, MSH2, VEGFC, POPDC1, MRPS14, TXLNG, SLC25A12, PCLAF, MED13, TAC1, EMX1, SOX8, AHNAK, PTN, CEP89, CCL23, CHAMP1, RGS14, GOLGA7, NOTCH1, PCYOX1L, TNKS2, RYR3, ATP5MF, H3C10, RGL4, UBE2V2, LZTS1, SPDEF, BAIAP2, TK2, AKT3, FAR1, DPP4, ZNF219, OR4C13, THOC1, LMAN2, AQP3, TPSAB1, SLC5A7, SOD1, SSC5D, BSG, DHX30, MAGI3, CTSH, SPATA7, FOS, RGCC, PID1, HEYL, PCM1, AVPR1B, FOLR1, HINT1, F5, DDB1, DNM1L, GPA33, BMP7, JUN, BCL6, SOX12, SLC38A1, NEU2, TLR2, LSS, RRH, AGGF1, RNASEL, INPP5K, DSCAM, TOR1A, HEXA, ISG15, TAF6, PSMD8, ZSCAN2, LHB, WWP2, MYOD1, IQGAP1, KIZ, GABRG2, HAT1, SPTBN1, OR10H4, IL18R1, TGFBR3, TRIO, OPN1MW, IFNA16, CRLF3, SLC22A3, ARHGEF40, ADGRA1, PATZ1, FADS6, IFNA4, CSNK1D, NIFK, RC3H2, GPR31, SLC2A4, SLC26A1, SNRNP200, EFNA3, EFR3B, RHAG, CDK5RAP3, CLCF1
Column: pone.0200003.s006.txt--Unnamed_494

Paper: PMC6049916 (part 104 of 145)
